Gene lists read by software from the paper's tables and supplementary files (Rummagene). Names were converted to human gene symbols, whatever the organism studied; row order is not kept.

Genes (11): AXL, CD14, CD19, CD1C, CD38, CD4, IL3RA, NCAM1, PTPRC, SIGLEC6, THBD
Column: 12931_2021_1709_MOESM1_ESM.xlsx-S_Table_1_Cytof_Markers-Cell_surface
Caption: medium described above under in vitro exposure. Cultured cells were collected and transferred to **1**  Additional file 1. Additional tables

Genes (13): CCR6, CD14, CD19, CD38, CD4, CLEC9A, CXCR3, IL3RA, IL7R, NCAM1, PTGDR2, PTPRC, THBD
Column: 12931_2021_1709_MOESM1_ESM.xlsx-S_Table_1_Cytof_Markers-Marker
Caption: medium described above under in vitro exposure. Cultured cells were collected and transferred to **1**  Additional file 1. Additional tables

Genes (1013): ABHD12, ABLIM1, ACBD3, ACOT9, ACSL4, ACTB, ACTG1, ACTN4, ACTR2, ACTR3, ADAM19, ADAM28, ADAM8, ADAP2, ADD3, AFDN, AHR, AIF1, AKAP13, AKR1A1, ALCAM, ALDH2, ALG2, ALOX5AP, ANAPC11, ANKLE2, ANKRD10, ANP32B, ANPEP, ANTXR2, ANXA1, ANXA2, ANXA4, ANXA5, AOAH, AP1S2, AP2S1, APLP2, APOBEC3A, APOBEC3C, APOBEC3G, APOL1, APOL3, APOL6, ARGLU1, ARHGAP10, ARHGAP30, ARHGAP9, ARID4A, ARID5B, ARL4C, ARL8B, ARPC1B, ARPC2, ARPC3, ARPC4, ARPC5, ARPP19, ARRB2, ASAH1, ASAP1, ATF3, ATF4, ATF5, ATF6, ATF7IP2, ATG3, ATOX1, ATP1B3, ATP2B4, ATP5F1B, ATP5F1E, ATP6AP2, ATP6V0B, ATP6V0E1, ATP6V1B2, ATP6V1D, ATP6V1E1, ATXN1, AVL9, B2M, BANK1, BASP1, BAZ1A, BCAP31, BCL11B, BCL2A1, BCL2L11, BHLHE40, BID, BIN2, BIRC3, BLOC1S1, BLTP3B, BLVRA, BPTF, BRD4, BRI3, BST2, BTF3, BTG3, BTK, BTN2A2, BTN3A1, BTN3A2, C19orf12, C1orf21, C5AR1, C9orf78, CALHM6, CALM1, CALM2, CALR, CAMK4, CANX, CAP1, CAPZA2, CAPZB, CASP1, CASP4, CAST, CCDC50, CCDC69, CCDC88A, CCL19, CCL22, CCL3, CCL4, CCL5, CCR7, CD2, CD247, CD300E, CD37, CD3D, CD3E, CD3G, CD40, CD44, CD52, CD58, CD63, CD68, CD74, CD79A, CD79B, CD80, CD83, CD84, CD86, CD96, CD99, CDC42SE1, CDC42SE2, CDK2AP2, CDKN1A, CEBPB, CEP135, CEP350, CEP78, CERS6, CFL1, CFLAR, CFP, CGAS, CHD3, CHMP2A, CHMP4B, CIITA, CINP, CKB, CLEC2B, CLEC2D, CLEC5A, CLEC7A, CLIC1, CLIC2, CLIP1, CLTA, CLTC, CMAS, CMC1, CMTM6, CNDP2, COMMD1, COMMD6, COMT, COTL1, COX17, COX6A1, COX6C, COX7C, COX8A, COXFA4L3, CPEB4, CPSF3, CREG1, CRLF2, CSF2RA, CST3, CST7, CSTA, CSTB, CTNNA1, CTSB, CTSC, CTSD, CTSH, CTSL, CTSO, CTSS, CTSW, CTSZ, CTTNBP2NL, CXCL10, CXCL11, CXCL16, CXCL8, CXCR4, CYBA, CYBB, CYLD, CYP1B1, CYRIA, CYTH1, DAAM1, DAPP1, DCAF1, DCAF6, DCTN2, DCTN5, DDX21, DGKA, DHRS7, DHX58, DLGAP4, DNAJA1, DNAJB12, DNMT1, DOCK10, DPYSL2, DRAP1, DSE, DUSP1, DUSP4, DUSP5, DUSP6, DYNC1I2, DYNLL1, EBI3, ECE1, EDEM1, EDEM3, EEF1A1, EEF1B2, EEF2, EFHD2, EIF3A, EIF3E, EIF3H, EIF4B, EIF4E2, EIF4G2, EMB, EMILIN2, EML4, ENO1, ENY2, EPS15, EPSTI1, ERCC5, ERGIC1, ERICH1, ERP44, ETS1, ETV3, ETV6, EVL, EZR, F11R, FABP5, FAM107B, FAM32A, FAM50A, FAM91A1, FAR1, FAS, FAU, FCER1G, FCGR3A, FCMR, FCN1, FERMT3, FGFBP2, FGL2, FKBP1A, FKBP2, FLNA, FLT3, FNBP1, FOXP1, FPR3, FRG1, FSCN1, FTH1, FTL, FXYD5, FYB1, FYN, GABARAP, GADD45A, GBP1, GBP2, GBP4, GBP5, GIMAP4, GIMAP7, GK5, GLIPR1, GLS, GLUL, GMFG, GNAI2, GNAS, GNB1, GNB2, GNG5, GNLY, GPR132, GPR183, GPX1, GPX4, GRB2, GRINA, GRK3, GRN, GRSF1, GSK3B, GSN, GSTK1, GSTO1, GSTP1, GUK1, GZMA, GZMB, GZMH, H1-10, H6PD, HCK, HCST, HFE, HIF1A, HINT1, HIVEP1, HLA-C, HLA-DMA, HLA-DMB, HLA-DOA, HLA-DOB, HLA-DPA1, HLA-DPB1, HLA-DQA1, HLA-DQA2, HLA-DQB1, HLA-DQB2, HLA-DRA, HLA-DRB1, HLA-DRB5, HLA-F, HLA-G, HMG20B, HMGCS1, HMGN1, HMGN2, HNRNPM, HOMER2, HOPX, HSBP1, HSP90AA1, HSP90AB1, HSP90B1, HSPA5, HSPB1, HSPH1, HTATIP2, ID2, IDO1, IER2, IER3, IER5, IFI16, IFI27, IFI35, IFI6, IFIH1, IFIT2, IFIT3, IFITM1, IFITM2, IFITM3, IFNAR1, IFNGR1, IFNGR2, IGSF6, IKZF1, IKZF3, IL10RA, IL13RA1, IL15, IL1RN, IL2RG, IL32, IL4I1, IL6R, IL7R, INSIG1, IQGAP1, IRF1, IRF4, ISG20, ITGAE, ITGAL, ITGAX, ITGB1, ITGB2, ITGB8, ITM2B, ITPR2, ITPRIPL2, JAK1, JUNB, JUND, KDM2B, KDM5B, KHSRP, KIF2A, KIF5B, KLF6, KLHL5, KLRB1, KLRD1, KLRF1, KMT2E, KYNU, LACTB, LAD1, LAMP3, LAP3, LAPTM4A, LAPTM5, LASP1, LBH, LCK, LCP1, LCP2, LDHB, LEF1, LEPROTL1, LGALS1, LGALS3, LILRB1, LILRB2, LILRB3, LIMCH1, LIMS1, LITAF, LMAN2, LMNB1, LPAR6, LRRFIP1, LRRFIP2, LRRK1, LSP1, LST1, LTA4H, LTB, LUZP1, LY6E, LY75, LYAR, LYN, LYST, LYZ, M6PR, MACF1, MACROH2A1, MAFB, MAFF, MAFG, MAP2K4, MAP3K13, MAP3K14, MAP3K2, MARCKS, MARCKSL1, MBP, MCM5, MCOLN2, MDM4, MED13L, MEF2C, MGAT1, MGLL, MICOS10, MIS18BP1, MKLN1, MNDA, MOB1B, MPDU1, MPEG1, MREG, MRFAP1L1, MRTFA, MS4A1, MS4A7, MSMO1, MSN, MT-ATP6, MT-CO1, MT-CYB, MT-ND1, MT-ND2, MT-ND3, MT-ND4, MT-ND4L, MT-ND5, MT2A, MTDH, MTF1, MTHFD2, MVD, MYCBP2, MYDGF, MYL6, MYO1F, MYO1G, MYO5A, MYO9B, MYOF, N4BP2L1, NAA25, NACA, NAGK, NAMPT, NAP1L1, NAP1L4, NAV1, NCCRP1, NCF2, NCKAP1L, NCOA4, NCOA7, NCOR2, NDE1, NET1, NFE2L1, NFE2L2, NFKB1, NFKB2, NFKBIA, NFKBIZ, NIBAN1, NIBAN3, NKG7, NMI, NMT1, NOP53, NOP56, NPC2, NPEPPS, NPM1, NR4A3, NRAS, NRIP1, NRP2, NRXN2, NSA2, NT5C3A, NUB1, NUCB2, NUDT3, NUP62, OAZ1, ODF2L, OGFRL1, OPTN, ORAI2, OS9, P2RX7, P4HB, PABPC1, PABPC3, PABPC4, PAIP1, PALLD, PAN3, PARP1, PARP14, PASK, PBRM1, PBXIP1, PDCD4, PDE3B, PDE4B, PDIA3, PDIA6, PEA15, PEBP1, PECAM1, PELI1, PFDN5, PFN1, PGD, PHKB, PIK3AP1, PIK3CB, PIK3R1, PILRA, PIM3, PIP4K2A, PKM, PLA2G7, PLAAT3, PLAAT4, PLAC8, PLAUR, PLEK, PLEKHG1, PLEKHO1, PLSCR1, PMAIP1, POGLUT1, POLR2E, POMP, POP4, POU2F2, PPA1, PPM1G, PPM1K, PPP1R12A, PPP1R15A, PPP1R16B, PPP2R5C, PPT1, PPTC7, PRDM1, PRDM2, PRDX1, PRELID1, PRF1, PRMT2, PRPF38B, PRPF40A, PSAP, PSIP1, PSMA1, PSMA4, PSMA7, PSMB1, PSMB3, PSMB6, PSMB9, PSMC1, PSMC3, PSMC6, PSMD7, PSME2, PSTPIP2, PTAFR, PTGER4, PTGES3, PTGIR, PTGR3, PTMS, PTP4A2, PTPN1, PTPN12, PTPN6, PTPRC, PTPRE, PTTG1IP, PWP1, PYHIN1, RAB13, RAB14, RAB31, RAB8B, RAB9A, RAC1, RACK1, RAD23A, RALA, RALGPS2, RAMP1, RAN, RAP1B, RAPGEF1, RASGEF1B, RASSF2, RASSF4, RBL2, RBM47, RBM8A, RBPJ, RBX1, RC3H2, RCAN3, RCSD1, RDX, REEP5, REL, RELB, REPIN1, RFTN1, RGL1, RGS1, RGS10, RHOA, RHOC, RHOF, RHOG, RIOK3, RIPOR2, RNASET2, RNF114, RNF130, RNF144B, RNF145, RNF19B, RNF213, ROCK1, ROMO1, RORA, RPL10, RPL10A, RPL11, RPL12, RPL13, RPL13A, RPL14, RPL15, RPL18, RPL18A, RPL19, RPL21, RPL22, RPL23, RPL23A, RPL24, RPL26, RPL27, RPL27A, RPL28, RPL29, RPL3, RPL30, RPL31, RPL32, RPL34, RPL35, RPL35A, RPL36, RPL36A, RPL37, RPL37A, RPL38, RPL39, RPL4, RPL41, RPL5, RPL6, RPL7, RPL7A, RPL8, RPL9, RPLP0, RPLP1, RPLP2, RPN2, RPS10, RPS11, RPS12, RPS13, RPS14, RPS15, RPS15A, RPS16, RPS17, RPS18, RPS19, RPS2, RPS20, RPS21, RPS23, RPS25, RPS26, RPS27, RPS27A, RPS27L, RPS28, RPS29, RPS3, RPS3A, RPS4X, RPS5, RPS6, RPS7, RPS8, RPS9, RPSA, RPSA2, RRBP1, RRP1, RRP15, RSL1D1, RTF2, RTN3, RTN4, RUFY3, RUNX2, S100A10, S100A11, S100A4, S100A6, SAMD3, SAMD4B, SAMD9L, SAMHD1, SAMSN1, SARAF, SAT1, SATB1, SCO2, SDCBP, SDF2L1, SEC11C, SEC23B, SEC61B, SEC62, SELENOH, SELENOS, SELL, SEPTIN6, SEPTIN7, SERF2, SERPINA1, SERPINB1, SERPINB9, SERPINF1, SERTAD2, SESN3, SET, SFT2D2, SH2D1B, SH3BGRL3, SH3GLB1, SH3KBP1, SHKBP1, SHTN1, SINHCAF, SKAP2, SKIL, SLAMF7, SLC16A3, SLC25A3, SLC25A6, SLC2A6, SLC31A2, SLC41A2, SLC43A2, SLC44A1, SLC6A6, SLC7A11, SLCO5A1, SLFN12L, SLFN5, SMAP2, SMC6, SMIM14, SMIM15, SNRPD2, SNX10, SNX2, SOD1, SOD2, SOX4, SP110, SP140, SPECC1, SPEN, SPI1, SPN, SPPL2A, SQLE, SQOR, SREBF2, SRGN, ST13, ST3GAL5, ST8SIA4, STAT1, STIP1, STK17A, STK38, STRBP, SUB1, SVBP, SWAP70, SYK, SYNE1, SYNE2, SYNGR2, TAB2, TACC1, TAF1D, TALDO1, TANK, TAOK3, TBC1D10A, TBC1D4, TBC1D8, TCF4, TCF7, TCL1A, TERF2IP, TES, TFEC, TFPI, TIAM1, TIGIT, TIMCC, TIMM8B, TIMP1, TLN1, TMBIM4, TMBIM6, TMCC3, TMED9, TMEM123, TMEM150C, TMEM268, TMSB4X, TNFAIP2, TNFAIP8, TNFRSF13C, TNFRSF1B, TNFSF10, TNFSF13B, TNNT2, TOMM7, TOP1, TPI1, TPM3, TPM4, TPP1, TRAF1, TRAF3IP3, TRAFD1, TRAT1, TRIM26, TRIM38, TRIP10, TRIP4, TSPAN33, TSPO, TUBA1A, TUBA1B, TUBA1C, TUBB, TUBB4B, TVP23A, TXN, TXNRD1, TYMP, TYROBP, UBA52, UBAC1, UBB, UBC, UBE2E2, UTRN, VAMP5, VAMP8, VASP, VCP, VDAC1, VIM, VMA21, VMO1, VOPP1, VPS35, VRK2, WARS1, WDFY4, WDR1, WDR33, WIPF1, YBX1, YBX3, YWHAE, YWHAZ, ZBED1, ZC3H7B, ZDHHC7, ZEB2, ZFAND5, ZFP36L1, ZNF106, ZNF267, ZNF518B, ZNG1B, ZNHIT1, ZYX
Column: 12931_2021_1709_MOESM1_ESM.xlsx-S_Table_4_Marker_Genes-Gene
Caption: medium described above under in vitro exposure. Cultured cells were collected and transferred to **1**  Additional file 1. Additional tables

Genes (451): ABCA1, ABCA9, ABCD1, ACIN1, ACTB, ACTG1, ACTR2, ADAM28, ADD3, ADGRG5, AGPAT2, AKAP13, AKAP19, AKAP9, ANKRD11, ANKRD12, ANP32B, ARGLU1, ARHGAP22, ARHGAP30, ARHGAP42, ARHGDIB, ARID4B, ARL4C, ARL6IP5, ARPC2, ARPC5, ATM, ATP5F1E, ATP5MG, ATRX, BANK1, BCLAF1, BIRC3, BOD1L1, BPTF, BTF3, BTG1, BTN3A1, BTN3A2, C11orf58, C19orf73, C1orf50, C9orf78, CALM1, CALM2, CAMKK1, CARD6, CBX3, CCDC157, CCDC170, CCL4, CCL4L2, CCL5, CCNF, CCNI, CD2, CD22, CD300LF, CD37, CD3D, CD3E, CD3G, CD52, CD74, CD96, CDC42, CDC42SE2, CFL1, CFLAR, CGN, CHD4, CHPT1, CHRNA5, CIRBP, CLDN7, CLEC2D, CLSPN, CMKLR1, CNTNAP2, CNTRL, COL13A1, COL19A1, COL5A1, COX4I1, COX7C, CST7, CSTA, CTSK, CTSZ, CTTNBP2, CX3CR1, CXCL2, CXCR4, CYP27A1, CYTH1, DDX17, DDX46, DDX5, DEK, DEPDC4, DMD, EEF1B2, EEF1D, EEF2, EIF1, EIF3A, EIF4B, EIF5B, ELF1, EML4, EML6, EPB41, ESCO2, ETS1, EVL, EZR, FAM111B, FAM161B, FAU, FEZ1, FFAR2, FGFBP2, FHAD1, FILIP1L, FNBP1, FNBP4, FOXP1, FTH1, FTL, FUS, FYB1, GALK1, GAPDH, GCC2, GCNT2, GIMAP4, GIMAP7, GMFG, GMPR, GNAZ, GNLY, GOLGB1, GPNMB, GPR141, GPR55, GRB2, GSDME, GTF3A, GTSE1, H3-3B, H4C3, HECTD2, HES6, HHAT, HINT1, HLA-C, HLA-DRA, HLA-F, HMGB1, HNRNPA1, HNRNPA2B1, HNRNPA3, HNRNPC, HNRNPD, HNRNPDL, HNRNPH1, HNRNPK, HNRNPM, HNRNPR, HNRNPU, HP1BP3, HSP90AA1, HSP90AB1, HSP90B1, IFI16, IFITM1, IFT56, IK, IKZF3, IL2RG, IL32, IL7R, ILF3, INCA1, IQGAP1, ITM2B, ITSN2, JAK1, KCNG1, KCNK12, KHDRBS2, KLF15, KLF6, KLKB1, KLRD1, KMT2A, KMT2E, KNL1, KTN1, L3MBTL4, LAIR2, LAPTM5, LARGE2, LARP7, LATS2, LBH, LCMT2, LCP1, LDHB, LGR4, LIM2, LRRFIP1, LTB, LTBR, LUC7L3, MACC1, MAP7D2, MATR3, MBNL1, MFAP3L, MOBP, MORF4L1, MPHOSPH8, MS4A1, MT-ATP8, MT-ND3, MT-ND4L, MT-ND6, MTMR11, MYL12A, MYL12B, MYL6, MZB1, N4BP2L2, NACA, NAP1L1, NBEAL2, NCOR2, NDUFA1, NDUFAF1, NEDD4, NIBAN3, NIPBL, NKG7, NKTR, NLGN2, NME7, NOP53, NPM1, NRG2, NSDHL, NSUN7, NUAK1, NUCKS1, NUCLEOLIN, NXPH4, OAZ1, OGA, OPTN, OSCAR, OST4, P2RX1, PAPOLA, PC, PCTP, PDCD4, PDIA3, PDZD4, PFDN5, PFN1, PHF3, PIK3R1, PKN3, PLD1, PLEKHG6, PLPPR2, PMFBP1, PNISR, PNN, PNRC1, PPIA, PPIG, PPP1R12A, PPP1R26, PPP2R5C, PRAM1, PRMT2, PRP4K, PRPF38B, PRPF40A, PRRC2C, PSIP1, PSMA7, PSMC3IP, PSME1, PTP4A2, PTPRC, PYHIN1, RACGAP1, RACK1, RAD21, RAD9B, RASL10A, RBL2, RBM25, RBM39, RBMX, RESF1, RHOXF1, RIPOR2, RNASE6, RNF213, RPL10A, RPL15, RPL18, RPL18A, RPL22, RPL24, RPL28, RPL29, RPL35, RPL36, RPL36A, RPL36AL, RPL39, RPL4, RPL5, RPL6, RPL7, RPL7A, RPL8, RPLP0, RPS10, RPS15, RPS17, RPS24, RPS26, RPS4X, RPS5, RPS7, RPS9, RPSA, RSL1D1, RTL5, S100A4, S100A6, S100B, SAFB2, SAMD4A, SARAF, SCAF11, SCN3A, SEC62, SELL, SEPTIN6, SEPTIN7, SERBP1, SERF2, SERPINF1, SET, SEZ6L, SF3B1, SF3B2, SGCB, SH3BGRL3, SH3KBP1, SIGLEC7, SIRPB1, SKP1, SLC11A1, SLC25A6, SLC38A1, SLC4A8, SLCO2B1, SLFN5, SLTM, SMCHD1, SMKR1, SNRPD2, SON, SP100, SRGN, SRP14, SRRM1, SRRM2, SRSF11, SRSF12, SRSF4, SRSF5, ST8SIA6, STK17A, STK4, SUCLA2, SYF2, SYNE2, SYTL4, TAF1D, TAGLN, TAX1BP1, TCF25, TERF2IP, THAP9, THOC2, THRAP3, TLN1, TLR5, TMA7, TMBIM6, TMEM232, TMEM63B, TNRC6B, TOMM7, TPM3, TPR, TRAF3IP3, TREML2, TRIM62, TRIP10, TRPM4, TSPAN4, TTC23, TTC3, TUT4, TXNIP, U2SURP, UBA52, UBB, UBC, UBXN4, UEVLD, UQCRB, VIM, WIPF1, WNT10A, XRCC3, YBX1, YWHAB, YWHAZ, ZC3H11B, ZC3H13, ZFP36L1, ZFP36L2, ZFYVE9, ZIK1, ZNF135, ZNF282, ZNF501, ZNF683, ZRANB2, ZSCAN9
Column: 12931_2021_1709_MOESM1_ESM.xlsx-S_Table_5_DEG_Unstimulated-Genes
Caption: medium described above under in vitro exposure. Cultured cells were collected and transferred to **1**  Additional file 1. Additional tables

Genes (449): ABCA3, ACIN1, ACTB, ACTG1, ADAR, ADAT3, ADD2, ADGRG3, ADHFE1, AFF3, AKAP13, AKAP9, AMOT, ANKRD12, ANP32B, ANXA1, APOL6, ARGLU1, ARHGAP30, ARHGDIB, ARHGEF10L, ARID4B, ARL4C, ARL6IP5, ARPC2, ARPC5, ASCL2, ATP5F1E, ATP5MG, ATP6V0C, ATP6V1G1, ATPSCKMT, ATRX, AZIN2, B3GAT1, BCLAF1, BIRC3, BNC2, BPTF, BTF3, BTG1, BTN3A2, C11orf58, C12orf42, C17orf100, C4orf46, C9orf78, CACNA2D2, CALM1, CALM2, CARMIL3, CAST, CBX3, CCDC122, CCDC30, CCL16, CCL5, CCNF, CCNL1, CCR7, CD14, CD2, CD276, CD36, CD37, CD3D, CD3G, CD52, CD74, CD96, CFL1, CHST7, CIB2, CIRBP, CLCF1, CLEC17A, CLEC2D, CLEC4A, CLEC5A, CNBP, COX4I1, COX6C, COX7C, CRIM1, CRYBG2, CST7, CTTN, CXCR2, CYP1B1, CYP27A1, CYTH1, DAB2, DDX17, DDX24, DDX5, DEK, DHRS7B, DISP1, DNAJA1, DNAJB5, DNMBP, DORIP1, DZANK1, EDN1, EEF1B2, EEF1D, EEF2, EIF1, EIF2AK2, EIF3A, EIF5B, ELF1, EML4, EMP1, EPB41, EPHB2, EPS8, ERI2, ESM1, ETS1, EVL, EZR, FAM111B, FAM20C, FAU, FBP1, FCGR3B, FGFBP2, FHAD1, FKBP1B, FNBP1, FNBP4, FOXP1, FTH1, FTL, FUS, FUT2, FYB1, GAPDH, GBP1, GBP2, GBP4, GBP5, GCC2, GIMAP4, GIMAP7, GMFG, GNLY, GOLGA8O, GPER1, GPR141, GRB2, GSTM3, GZMB, GZMH, H3-3B, HBB, HCK, HINT1, HLA-DRA, HLA-F, HMGB1, HNRNPA1, HNRNPA2B1, HNRNPA3, HNRNPC, HNRNPD, HNRNPDL, HNRNPH1, HNRNPK, HNRNPM, HNRNPU, HP1BP3, HRK, HSD11B1L, HSP90AA1, HSP90AB1, HSP90B1, HSPA1L, HSPA8, IFI16, IFI44L, IFI6, IFIT3, IFITM1, IFITM2, IK, IKZF3, IL2RG, IL32, IL7R, ISG15, ISG20, ITM2B, IZUMO4, JAK1, JCHAIN, KCNK3, KCNMA1, KCTD11, KIR2DL3, KIR2DS4, KIR3DL2, KLF6, KLRD1, KMT2A, KMT2E, KTN1, L1TD1, LARP7, LCP1, LDHB, LENG9, LGALS2, LHFPL2, LILRA6, LIX1, LPL, LRP12, LRRC63, LRRFIP1, LTB, LUC7L3, LY6E, MAB21L1, MAP6, MATR3, MBNL1, METRNL, MMP9, MORF4L1, MPHOSPH8, MROH8, MS4A1, MT-ATP8, MT-ND3, MT-ND4L, MT2A, MX1, MX2, MYL12A, MYL12B, MYL6, MYLK, MYOM2, N4BP2L2, NACA, NAP1L1, NCOR2, NECAB3, NEO1, NIPBL, NIPSNAP3B, NKG7, NKTR, NOMO2, NOP53, NPM1, NSUN7, NUB1, NUCKS1, NUCLEOLIN, OAZ1, OGA, OLR1, OPTN, OSM, OST4, P2RY6, PACS2, PARP14, PARP9, PDCD4, PDGFD, PDIA3, PFDN5, PFN1, PHF11, PLA2G7, PLCH2, PLEKHD1, PLXNB1, PLXNB2, PNISR, PNN, PNRC1, PPIA, PPIG, PPM1K, PPP2R5C, PRMT2, PRP4K, PRPF38B, PRRC2C, PSMA7, PSMB9, PSME1, PTPRC, PTPRD, RAB27B, RAB3D, RACK1, RAD21, RASSF6, RBL2, RBM25, RBM39, RBMX, RESF1, RGPD2, RGPD4, RIPOR2, RNF213, RNF31, ROBO3, RPL10A, RPL15, RPL18, RPL18A, RPL22, RPL24, RPL28, RPL29, RPL35, RPL36, RPL36A, RPL36AL, RPL4, RPL5, RPL6, RPL7, RPL7A, RPL8, RPLP0, RPS10, RPS15, RPS17, RPS24, RPS26, RPS3A, RPS4X, RPS5, RPS7, RPS9, RPSA, RSL1D1, S100A4, S100A6, S100A8, S100A9, SACK1G, SAMD9, SAMD9L, SARAF, SCAF11, SCD5, SDC2, SEC62, SELL, SEPTIN6, SEPTIN7, SERF2, SET, SF3B1, SF3B2, SGCB, SH3BGRL3, SIGLEC7, SKP1, SLC14A1, SLC1A7, SLC22A4, SLC25A34, SLC35G5, SLC48A1, SLC6A16, SLCO4A1, SLFN5, SLTM, SMAD1, SMCHD1, SNRPD2, SON, SOWAHB, SP100, SPAG4, SPDYE2, SPDYE5, SRGAP3, SRGN, SRP14, SRRM1, SRRM2, SRSF11, SRSF4, SRSF5, ST8SIA6, STAT1, STK4, SYF2, SYNE2, TAX1BP1, TCF19, TCF25, TCL1A, TGFB3, TK2, TLN1, TLR8, TMA7, TMBIM6, TMEM121, TMEM123, TMEM38A, TOMM7, TOX2, TPM3, TPR, TRAF3IP3, TRIB1, TRIM34, TSPAN13, TXNIP, UACA, UBA52, UBB, UBC, UBE2S, UBXN4, UQCRB, VIPR2, WEE1, WIPF1, WIPI1, XAF1, XYLB, YBX1, YTHDC1, YWHAB, YWHAZ, ZC3H13, ZFP36L1, ZFP36L2, ZFPM2, ZNF235, ZNF487, ZNF653, ZNF683, ZRANB2
Column: 12931_2021_1709_MOESM1_ESM.xlsx-S_Table_7_DEG_Poly_IC-Genes
Caption: medium described above under in vitro exposure. Cultured cells were collected and transferred to **1**  Additional file 1. Additional tables

Genes (319): ACTN1, ADAR, AIM2, ALOX5AP, ANXA1, ANXA2, APOL1, APOL2, APOL3, APOL6, ARHGDIB, ARHGEF3, ARID5B, ARLN, ATM, AZI2, BAZ1A, BCL2L14, BST2, BTF3, BTG1, BTN3A2, C12orf57, CAPN2, CARD16, CASP1, CASP4, CD164, CD48, CD52, CD69, CD74, CHMP5, CIMAP1B, CLDND1, CMPK2, CMTR1, CNP, COTL1, COX4I1, CRISPLD2, CTSS, CXCL10, CXCR4, DDX17, DDX60, DDX60L, DGLUCY, DHX36, DHX58, DNAJA1, DRAP1, DTX3L, DYNLT1, EEF1A1, EEF1B2, EEF2, EIF2AK2, EIF3F, EIF3L, EIF4B, EPSTI1, ERAP2, ETV7, FAU, FBXO6, FCMR, GBP1, GBP2, GBP3, GBP4, GBP5, GBP7, GIMAP4, GIMAP6, GPATCH11, GPR155, GSDMD, GSTK1, H3-3B, H4C3, HAPLN3, HELB, HELZ2, HERC5, HERC6, HINT1, HLA-B, HLA-C, HLA-DPA1, HLA-E, HLA-F, HLA-G, HSH2D, HSP90AA1, HSPA8, IFI16, IFI27, IFI35, IFI44, IFI44L, IFI6, IFIH1, IFIT1, IFIT2, IFIT3, IFIT5, IFITM1, IFITM2, IFITM3, IL16, INPP4A, IPCEF1, IRF1, IRF7, IRF9, ISG15, ISG20, ITGB2, KLF6, KPNB1, LAG3, LAMP3, LAP3, LAPTM5, LBH, LDHB, LDLRAP1, LGALS3BP, LGALS9, LPIN2, LRRN3, LTB, LY6E, MAF, MAP3K8, MATR3, MCL1, MT-ND4, MT2A, MX1, MX2, MYBBP1A, MYL12A, N4BP1, NACA, NAP1L1, NCOR2, NELL2, NEXN, NMI, NOP53, NT5C3A, NUB1, NUCB2, OAS1, OAS2, OAS3, OASL, ODF2L, OGFR, OPTN, OXNAD1, PARP10, PARP11, PARP12, PARP14, PARP9, PGAP1, PHF11, PIM1, PIM2, PLAAT4, PLEKHN1, PLSCR1, PML, PNPT1, PNRC1, PPM1K, PRKD2, PSMA4, PSMB10, PSMB3, PSMB8, PSMB9, PSME1, PSME2, RACK1, RASGRP2, RBCK1, RBL2, RFLNB, RGCC, RGS1, RGS10, RIGI, RNF213, RPL10, RPL10A, RPL13, RPL13A, RPL15, RPL18, RPL18A, RPL19, RPL21, RPL22, RPL23, RPL23A, RPL26, RPL27, RPL3, RPL30, RPL31, RPL32, RPL34, RPL35A, RPL36, RPL36A, RPL38, RPL39, RPL4, RPL5, RPL6, RPL7, RPL7A, RPL8, RPL9, RPLP0, RPS10, RPS11, RPS13, RPS14, RPS15, RPS15A, RPS17, RPS18, RPS19, RPS2, RPS21, RPS23, RPS26, RPS27, RPS27A, RPS28, RPS3, RPS3A, RPS4X, RPS5, RPS6, RPS7, RPS8, RPS9, RSAD2, RTP4, S100A11, SAMD9, SAMD9L, SAMHD1, SAT1, SCO2, SETX, SHFL, SHISA5, SLAMF7, SLFN12L, SLFN13, SMCHD1, SNX6, SOCS1, SP100, SP110, SP140, SPATS2L, STAT1, STAT2, STOM, SYNE2, TAP1, TAP2, TAPBP, TARBP1, TCF7, TGM1, TMEM123, TMEM140, TNFSF10, TNFSF13B, TNK2, TOMM7, TRAF3IP3, TRAFD1, TRANK1, TREX1, TRIM14, TRIM21, TRIM22, TRIM25, TRIM38, TRIM5, TRIM56, TSC22D3, TTC3, TXNIP, TYMP, UBA52, UBC, UBE2L6, UQCRB, USP15, USP18, UTRN, VMP1, XAF1, XRN1, ZBP1, ZCCHC2, ZFP36L2, ZNFX1
Column: 12931_2021_1709_MOESM1_ESM.xlsx-S_Table_9_Pearson_pseudotim_CD4-gene
Caption: medium described above under in vitro exposure. Cultured cells were collected and transferred to **1**  Additional file 1. Additional tables

Paper: PMC8074196
